Source: Rummagene, which extracts columns of genes from supplementary tables. Genes are given as human symbols even where the study used another organism, and not in the table's order.

Genes (33): FAU, RPS3, RPSA, YWHAH, HSPD1, RPS23, RPL18A, RPS7, RPL13, RPS5, RPS19, RPS13, RPS6, XRN2, RPL28, RPL17, RPS8, RPL14, RPL27, RPL23A, RPLP0, RPL19, RPL12, RPS12, PSMD2, YWHAQ, YWHAZ, ALDH9A1, RPL13A, RPLP1, RPL18, RPL27A, RPS14
Column: 41388_2024_2959_MOESM2_ESM.docx-1-YWHAB

Genes (33): MDH2, NAP1L1, MYL6, H4C1, H3C1, MVP, PAICS, LYZ, MAPRE1, H1-4, HNRNPM, H1-5, LDHA, H2AX, H2BC1, SNU13, PPIB, HNRNPK, NAPSA, NPC2, NACA, MAP4, LDHB, SLC25A3, HNRNPU, TOMM22, NAP1L4, H1-2, HNRNPA2B1, H1-3, MDH1, H3C15, NUCLEOLIN
Column: 41388_2024_2959_MOESM2_ESM.docx-1-HNRNPD

Genes (33): DSP, CORO1A, MCM3, EIF5A, ETFA, MCM4, HSP90B1, EEF1A2, EIF2S3, ALDOA, CFI, EXOSC3, PRKCSH, DAD1, GAPDH, CCDC141, EEF2, HSPA5, CLU, SSRP1, TUFM, ALDOC, CFL1, EIF3M, DCD, FLNA, EEF1E1, DNAJC2, LGALS3BP, EZR, CAPZA2, EEF1G, MACROH2A1
Column: 41388_2024_2959_MOESM2_ESM.docx-1-CLTC

Genes (33): TRIM28, RPL36, TALDO1, TAF15, TKT, ACTB, VCP, PRSS3, TMEM65, VDAC1, TPI1, TXN, UBA1, VCL, TUBA1B, VIM, YBX3, TUBB4B, STRIP2, YBX1, CCT8, TUBB, ACTA2, ACTG1, XRCC5, SFPQ, RPL7A, VIL1, RPS27A, RPL30, HSPA9, RPL3, TAGLN2
Column: 41388_2024_2959_MOESM2_ESM.docx-1-SF3B4

Genes (33): AHCY, CPS1, PHB1, CFAP45, ADH1B, ASXL1, ACTR3, ACTBL2, RARS1, PA2G4, BZW1, ALB, LMNA, GYG1, ENO1, ATP4A, MTHFD1, HBB, ANXA1, CALM2, PTBP3, RCAN3, PABPN1, HBA1, APOC3, PLEC, CALML5, SERPINF2, ACTN4, PCBP3, ANXA2, CLIC1, ATP5F1A
Column: 41388_2024_2959_MOESM2_ESM.docx-1-SLC25A6

Genes (25): ATP2A2, IQGAP1, PDIA3, MAL2, HSPA8, RRBP1, S100A11, P4HB, GDI2, RAN, HSP90AA1, SAFB, SLC12A2, HSPB1, FAM81A, SNRPD2, PPP1CB, PKM, HSPH1, RTN4, ARHGDIA, SRSF8, TF, PTMA, HSP90AB1
Column: 41388_2024_2959_MOESM2_ESM.docx-1-ECPAS

Paper: PMC10959749
